Paper: PMC10830486
Source: Rummagene, which extracts columns of genes from supplementary tables. Genes are given as human symbols even where the study used another organism, and not in the table's order.

Column: 41467_2023_Article_44541.nxml-Table_2-Unnamed_4
Genes (17): ARHGAP31, ATG5, CD247, CSK, DDX6, DGKQ, ESR1, FLNB, GSDMB, IL12RB1, NAB1, NFKB1, NUP85, PXK, STAT4, TNFAIP3, TNIP1

Column: 41467_2023_44541_MOESM4_ESM.xlsx-Data_S1-Unnamed_4
Genes (16): ARHGAP31, CD247, CDHR5, CSK, DDX6, DGKQ, FLG, IL12RB1, IL12RB2, NAB1, NFKB1, NUP85, PXK, STAT4, TNIP1, TNPO3

Column: 41467_2023_44541_MOESM4_ESM.xlsx-Data_S9-Unnamed_2
Genes (5): AHNAK2, C14orf180, GPR132, IRF5, PLD4

Column: 41467_2023_44541_MOESM4_ESM.xlsx-Data_S15-Supplementary_Data15_Immune-related_transcription_factors_matched_with_the_motif_of_cis-regulatory_elements_containing_rs10917688
Genes (15): ELF2, IRF1, IRF2, IRF3, IRF4, IRF7, IRF8, IRF9, LEF1, MECOM, ONECUT1, PRDM1, SPI1, SPIB, STAT2
